Gene lists read by software from the paper's tables and supplementary files (Rummagene). Names were converted to human gene symbols, whatever the organism studied; row order is not kept.

Genes (7): CCL2, GAPDH, ICAM1, IL13, IL4, IL6, TMEM119
Column: fncel-13-00341.nxml--Genes_rat
Caption: amplification, according to the manufacturer’s protocols. The selected primers are listed in Tables 2, **3**  PCR primer sequences (mice) used to detect pro- and anti-inflammatory cytokines in BV2 cellsGAPDHTNF-αIL-6Arg1IL-4Iba1TMEM119

Paper: PMC6670006
